Paper: PMC8910147
Source: Rummagene, which extracts columns of genes from supplementary tables. Genes are given as human symbols even where the study used another organism, and not in the table's order.

Column: ijms-23-02642.nxml--Family
Caption: directly increase the levels of CXCR3 ligands have been described in preclinical models in **Table 2**  CXCL/CXCR-targeted strategies in preclinical and clinical studiesCXCR1CXCR1/2CXCR2CXCR4CXCL1CXCL1/2/8CXCL5/8CXCL8CXCL9/10CXCL10CXCL12CXCL14CXCR5Phase 2
Genes (9): CXCL9 CXCL2 CXCL16 CXCL5 CXCL11 CXCL13 CXCL8 CXCL10 CXCL12

Column: ijms-23-02642.nxml--Target
Genes (9): CXCL10 CXCL14 CXCR5 CXCL1 CXCR4 CXCR1 CXCL12 CXCL8 CXCR2
